Gene lists read by software from the paper's tables and supplementary files (Rummagene). Names were converted to human gene symbols, whatever the organism studied; row order is not kept.

Genes (849): PIK3CG, VPS4B, NGB, CAMK2B, MYH9, EP300, EGFR, CRABP1, OR51F1, STAC3, IRAK1, ELOVL5, SELENOP, DLL3, HOXA10, BATF, PEX3, SLC6A14, SCGB1A1, SH2B1, ATP6V0D2, CD33, SMARCA5, PLA2G6, GRB2, WASHC1, CBX1, MRAP2, ELOVL6, KIF1B, PLA2G1B, SNRPD1, KCTD17, GAS2L1, GSTP1, LGALS3, KCNA1, INPP4B, LRRK2, HORMAD1, HAAO, IKBKG, GNG13, SGCD, ZNF90, CHCHD6, HDGF, CASP7, ARG2, NEU1, USP7, OGT, MYH6, IQSEC2, MYOC, PRDM5, MAP4K4, PLCH1, ISG20L2, SRPX2, CEP72, TLR10, IKBKB, ACP1, CDH23, FOXM1, PRAME, PLEKHA2, BIN2, LPIN3, CNN2, PTX3, TNNC2, EDN1, GSK3B, CAMK2N1, VAV1, PRKCH, CRIP1, P2RX2, TRPV4, WHAMM, NEU4, PKD2, SUN2, RIOK1, ARF1, SYT16, RNF6, TFPI, RP1L1, ALS2, F2RL2, MAN1A1, MAOB, CORO1B, EED, PABPC4, COASY, GPER1, NSRP1, PCDHB7, RC3H1, AFF2, CCL2, HNF1B, CHMP1A, WASL, OR2D3, GIP, NEDD4L, SGPL1, COL14A1, TRPV3, HLA-A, PSMC2, MYO3A, TELO2, ATP13A2, PIK3R4, RFX6, POLG2, SGO2, CRYBA4, OR5M1, RARA, ITPR2, CRTAM, TRPC6, PDE1B, TDRD5, CYTH3, TRIM24, P2RX1, TPX2, CCKBR, CATSPER1, RPL13A, SERPINB10, KRTAP19-8, PDK2, HTT, POU4F1, BMPR1B, ITGB2, CD68, OR51E1, IL3, ARHGAP11B, RPA3, NEU3, ZBTB1, DCLK1, CNOT8, HLCS, BLNK, MTHFR, RALA, SMAD3, NFKBIA, PIK3R5, OR12D3, NHERF2, GLI1, IGF2R, NSMF, GRPEL2, VAMP7, SFPQ, CATSPER2, LUC7L, SNX6, XPNPEP1, WNT4, CUX1, SPAG5, BRK1, ADCYAP1, SPI1, PLAAT5, CSNK1D, GRIK4, CCNY, RPL31, LY6H, F11R, GRM4, OR8B2, CDH1, PSMA5, SOX11, CELA3B, CASP12, TRIM28, WWC1, GLI3, CPT2, HSPD1, PTPRC, GUCA2B, CHRM4, DUOX2, NOL3, PAFAH1B1, SNRPC, HRG, NOTCH1, PLEKHB1, STK4, NRG1, AURKA, VAPB, TDO2, SKIC8, RGPD3, RBPJ, DUSP2, UMOD, MIIP, GABARAPL1, FKBP4, HTR2B, GPR183, PTGS2, SLC38A5, ITSN2, DENND4C, CITED2, LEFTY1, EFHD2, HDAC6, RND1, CASP8, NEK10, SOX9, RPS3, CEACAM1, TFDP1, PPM1F, GATA2, E2F1, IL18R1, LRPAP1, TRIM25, ARV1, RALB, CUL2, PIP5K1B, TH, SLC16A13, ESRRB, ATP1A1, ZNF385A, KIF3B, RTN4R, NPHS1, ARHGAP18, PIMREG, NRCAM, CARMIL1, CCR8, CHPF2, KCNG3, RNF115, TNFRSF11A, MACROH2A1, ERMN, ARIH1, HBB, DEFA1B, NPR2, CD276, FXR2, CHRNA5, SRPK1, ANPEP, DLX1, KNL1, NOS3, CDHR5, TYR, CCDC66, SLC9A1, SET, CXCL9, SLC22A2, AGTR2, KIF18B, SCN3B, S100A4, PSMD14, DPYD, FGF19, SCNN1G, UGT1A1, SCN10A, RIT1, GABRG2, SLC17A7, APOB, ADCY2, PRKCSH, MEP1A, NUP188, VPS11, ALAS2, TRMT2B, KCNJ1, RPL11, HIRA, TACR2, RRP36, CXCL12, NBAS, GOT2, PDGFD, CCNB2, ARR3, BCL10, ATP6V1C2, OR10A5, MFGE8, ENTPD2, CXCR4, COL1A1, CALHM1, SEC11C, CDKAL1, CD226, ADRB3, UBR5, RELA, EMD, REST, ITGB3, SGPP1, PRP4K, CD84, CEBPG, GLRA1, GFI1, ADA, COL6A1, PNP, LGR5, CDH5, ISG15, MAPKAPK5, CCAR2, CLCF1, TMEM74, AKAP9, OR2L3, ABCD3, NSDHL, IFNA21, SERPINF2, NOC2L, GADD45A, RBP4, ARHGEF2, HLA-F, RIGI, RARS2, PPP4R1, MYBL1, YIPF1, SBDS, OXT, USP16, CNTF, TACR1, PLXND1, FGFR4, ADAM17, HTRA4, LTF, CPAP, HUS1, SLC16A1, COX7A1, RNF216, CHST7, RCC2, PDCL2, MUS81, P2RY1, FOXF1, PACSIN1, FXYD5, HNRNPA0, ELL3, OPN1MW2, MZF1, ATOH8, NUP85, AP2A2, APOA2, TULP1, CLEC3B, MECP2, GSTM2, MYADM, SLC1A5, PSME2, RNF113A, RANBP17, MAS1, DHCR24, MTMR2, CLVS1, NDUFB5, TMEM175, CCNT2, HMGN3, APOA5, CCL22, REXO1, CASP10, HSP90AB1, CEP70, ARPC1B, PLD6, NCMAP, FOXC2, PTPRN, KCNIP3, C3, PHLPP1, NELFA, TRIP10, BIRC2, KRAS, CDC42EP5, KIF2B, DDOST, RPL17, SLC2A13, PTK2B, XCL1, SLC35B2, ARAP3, BECN1, PI16, COL25A1, GAPDH, MAGED1, LMX1A, CNOT7, USP33, SLIT3, CCM2, CAMK4, CD274, CDH3, SORCS3, FZD4, WNT10A, PTTG1, GJB2, SPAG17, SLC34A2, GPX1, ADD3, NUP107, VAV3, TLR2, BBS2, NKX2-5, ZNF317, CREB1, GABRA4, SYTL4, UBC, POU3F2, BRDT, SKP1, BST2, TGFB1, TTC19, APOC3, RNF212, URI1, TMOD2, RBPMS, PPP2R1B, CARD18, IL17RB, ADIPOQ, SIX3, TNF, RAB11A, PDHB, PAF1, PLK3, ATP10B, BACH2, MAPK3, DTX3L, RAB1A, NLRP5, DNAH7, TRHDE, CARD9, AQP6, WIPF3, ERCC3, PAX8, NUP37, LATS1, STK11, C1GALT1, ABCC6, USP17L8, FURIN, TNFRSF12A, NLRC4, SI, AP5Z1, NIN, SPTSSA, NGFR, ILK, IFT54, HTR2C, PER1, FER1L5, CFTR, PSMC6, IVNS1ABP, DGKI, LMO4, ATP2B4, IL12B, LYN, AXIN2, RGS8, H4C12, CALR, PCGF6, JUNB, PRKCE, COMT, GDF2, CPS1, ECT2, IMPDH1, CTSK, PIGM, BAIAP2, BTRC, RPL3, RFC4, CTC1, JAK2, MTUS2, GTF2F1, DRD1, NECTIN4, TIPARP, FZD3, ABL1, ARL6IP4, PIM2, CX3CL1, TNFSF11, ZIC2, UQCRH, MUC2, BCL2L11, BAG6, IFNB1, PRKACA, SULT4A1, SSR3, SLC4A3, EOGT, EMP2, KRT8, HSPA1A, PSMB3, PROKR2, GAD1, TGM3, CDC42EP3, H4C6, MRPS22, CD6, CDC50A, PTGER4, BMP4, WFDC1, SLC12A9, SLIRP, PPP2R2A, CTNNB1, SDCBP, LRRC41, HMGN1, SERTAD1, THAP1, DDX47, PLK2, DOK2, FZD7, BTN3A3, WWP1, GABPB1, CERS3, PLXNA3, DENND2C, KLK7, RPSA, MNS1, NF2, TNIP2, OR4K15, CLIP1, BLOC1S3, ZEB2, IL13, ANAPC13, RPS8, EEF1A1, OR2A1, GLMN, ENPEP, PIGW, BTK, CBS, PSMD10, IL1B, GLYCTK, ALG12, HRC, PSMD8, PXN, CCAR1, SCX, WNT3, SCN2B, EIF4A3, AGRN, SRF, UBE2H, MYLK, MADD, PTPN11, FCN1, KDM4A, HAP1, RPS23, GTF2H4, CHLSN, RAC1, ZMPSTE24, BNIP3, ATXN2L, GPAT2, FAU, GPAM, GBE1, WBP11, FABP4, STRC, ONECUT2, PDCD5, EPHA8, PIWIL2, ABAT, TCF7L1, TRAT1, CSF1R, FZR1, DAP, NRXN1, CSGALNACT1, ISL1, PSAP, PNOC, HOOK1, CHML, ADAMTS14, POGLUT3, VPS37D, KAT2B, FZD1, SMDT1, UBA52, CBX3, LRP1, CCT3, SEMA3F, POU1F1, BABAM1, SMG8, CLCN3, TRAF6, PSMD2, NFKBIL1, IQGAP2, RGS14, HCLS1, FYN, TUBB3, PEX2, UPF1, SLITRK3, PDPK1, LRRTM2, KAT8, NRAS, CTNNA1, DRP2, SETD2, IL2RA, KITLG, AAMDC, FN1, APC, OPHN1, RAB21, RRM2, CLDN3, NECTIN1, SEMA5B, RNF135, SFN, IMPACT, PLXNA1, INSR, H2AC4, FKBP1A, SNX5, KIF4A, IFT80, ALOX15, TYK2, FSTL1, PRKCI, CHMP4C, SLC2A11, PRDM8, MASTL, RPGRIP1L, RASL10B, HHAT, GIPC1, MTMR4, ADORA2A, KCNJ8, MAP7D3, PF4, MALT1, TLR3, ATP5MC3, SNAPIN, TEAD3, ATP1B1, MYL5, ABCA7, CHAT, BPNT1, NHERF1, TERF2IP, IL6, STARD3, ANXA1, HMGCS2, MYH10, LRRTM1, SLC2A2, MPV17, MAF1, THBS1, PRKCG, FGFR3, MNAT1, CDIP1, EGF, SYNJ2BP, PRKD2, NOS1, FGR, PLCB2, IARS2, GCN1, XRCC6, KCND3, PAK5, TRH, KCNE1, SSTR5, MARS2, MTCL2, CLINT1, IL4R, TERB1, TUSC3, OPRM1, PGK2, CDX4, RUVBL2, CACNG8, ZWINT, COQ5, NOXO1, NCAN, GATA1, FOXP4, ARFIP2, LRP6, DHRS9, KEL, CNGB1, APIP, MEIS1, TNK2, RAB14, CCNT1, CBR3, CTDSPL2, RCOR1, F2RL1, SETD1B, WNT3A, SYN3, CACNB2, ALDH1A3, TTPA, PRPS1, TFCP2L1, TUBA4A, TMC1, DUSP21, PSMG2, SDC1, ITGB1, UNC119, CHST13, GOT1L1, OLFM2, FITM2, PIAS4, NTRK3, VAMP5, VMP1, COX7A2L, GFAP
Column: pone.0200003.s006.txt--Unnamed_178

Genes (853): CPE, AXL, GLG1, SRD5A3, TOR1A, ANP32B, RAP2A, CAMK2D, CORIN, GPR37, LATS2, ROS1, LSM4, INPP5F, MAK16, GRM7, ALKBH1, FGF18, PTPN11, ANXA7, U2AF2, SIRT6, TARDBP, TTPA, RPS27, SLC27A5, LY6H, ZRANB1, PCSK9, DOC2B, BAX, RIMS1, NUDCD2, OR6C65, CCNY, CALCA, APBA1, LSM6, MYC, CLVS1, ACTN1, SSTR1, FBP1, RPS9, CEBPA, PYDC1, ANK1, QRFPR, PC, ANXA5, NUP62, RPL10, PSMD10, NR4A3, PPARG, SRSF12, ATP2B2, FHIP1B, ARG1, SNAP23, SYNJ1, MNDA, USP6NL, RARA, PIN1, TP63, BRCA1, BBS5, TAB3, GABRB3, CDC42EP5, ZNF529, FHL1, KCND3, CASP8, F7, VTN, SLC30A7, RTN4IP1, NUMA1, ELOB, GTPBP2, IFNA13, ATG5, ISL1, SPTB, MED1, POLG, SLC6A3, RAB32, ATAD3A, EGFR, TCTN3, CAMK2G, ENPP2, FAM161A, URAD, KLRD1, BANP, MYLK, COL2A1, ITPKC, RANBP17, GGTLC2, NR6A1, ACTN2, SUV39H1, TNFSF11, PSMD9, EXOSC5, PRMT1, GNG5, RPS6KB1, PHB1, WASHC1, TTYH2, MACROH2A2, ECM1, CALCR, GJA1, CPEB3, PIK3CD, IFT38, GALNT2, AKT1, DNAL4, KLK3, ARHGEF25, SLC51B, MEF2C, IMPDH1, PDCL3, FBXW7, ADORA1, CRYGD, ECM2, NR2F2, IFI16, CTNNB1, SSR4, ARF4, EID2, FYN, PLD6, CHCHD10, ZFAND5, SREBF2, TNXB, SLC17A1, GSK3A, BCAS2, GLRA1, ABCG1, MARK4, STX6, GREM1, GRK4, BCL3, PITPNM3, PROM2, ASIC3, GJA5, PSMC3, HMGB2, MPP7, IL3, SPTLC3, TAL1, SHH, MBD1, COL21A1, MCHR2, ACADSB, SMO, CALR, AKIRIN2, KRTAP1-5, CEP43, UBE2O, RIPOR2, MYO1D, SFRP2, EBP, CDC42, H2AB3, SGPP1, GUF1, STXBP5, WDPCP, TXN, MMP14, ST3GAL1, TRPC1, PRDX1, CHRM4, IFRD1, CAVIN2, SLC2A9, PRKN, GRHL3, GNAT1, RAMP2, PLRG1, LMNB2, UROC1, TRIM32, FXYD2, GATA3, MAN2A1, PRKAR2B, NGF, MICA, HTR4, SLC8A2, PSMD13, TNFRSF13B, MYPOP, FGFR2, HSP90AB1, P2RY2, H4C14, SCN1B, ZBP1, POLM, LGMN, ROM1, HLA-DQA2, ATG3, NAT8, TEX14, ATG9A, TLR7, ACTR1B, GAPDH, ZNRF2, MSTN, SLC11A1, ABHD4, UNC79, CYFIP1, RPE65, PROK2, FFAR2, KRTAP5-10, CDHR4, STRA8, RPL24, PSRC1, GSTM4, XPO6, TBC1D4, CYC1, STK16, MIA2, DMRT1, RPS12, CCL2, CD47, HIF1AN, NPHP4, CACNG8, TAC1, ICAM3, RASSF2, ALPI, COL11A1, H2BC26, SLC8A3, MIXL1, IDH3A, PDP1, SCFD1, OR1J1, TERF2, NCKIPSD, AMY1C, PDCD10, PKIG, KIDINS220, SNX5, NPS, FGR, PSMB11, PLCD4, PSMA7, CD1C, PPARA, IFT52, AQP11, HES1, NUP214, GOT2, UBE2B, ANOS1, PRKAG3, MORC3, OLFM4, UBXN7, SLCO5A1, MSH6, EPHA4, VDAC3, FOXJ1, NSUN4, TIAM1, CTBP1, EPPIN, ANXA2, NDUFB11, GAN, IGFBP2, NTRK3, ATP6V1C1, HFE, ICAM1, PMPCB, BOLL, APOD, PSMB6, MTERF4, AIM2, CLSTN1, CNP, SIX4, OTX1, ZNF703, VANGL2, TTYH1, OR10Q1, CYP26B1, WNT5A, RHOV, MAP1LC3B2, HSPA2, NGFR, CDKN1A, RAD17, ANKRD33, SOCS2, PINK1, TRIM69, EEF2, MRPS34, IL13RA2, CLEC4A, SLIT2, WT1, SLCO1A2, CUL4B, MTHFS, FAS, LEPR, NOTCH2, IGF1R, IL6R, FDFT1, H3C10, EZR, FRS2, SYT2, MEF2B, MIEN1, WNK1, NF2, B4GALT6, SFRP5, NCALD, ITPKB, ST14, SAR1B, SLC36A1, ABCA12, ALB, FBN1, SASH1, SOS1, PHB2, NLGN3, IL1A, CYTL1, SRD5A1, ZP4, ARAP1, DEAF1, MAP7D2, RUNX3, PROX1, OR56B4, ACTG1, SYCP1, NCOR1, MYH9, ILK, BMP1, DERL2, SFRP4, COL4A2, RACK1, CRHR2, CENPF, CYLD, NTF4, PLEKHH2, H1-5, FGF7, CYP17A1, CLEC1A, FXR1, INTU, CD226, PLK1, CBX1, IGF2, CDK2, BUB1, NBN, DRD2, ODF2, CYCS, IL12RB2, TPM1, GADD45A, CHRNG, TREX1, PAX6, PSKH1, IL6, AQP7, TTLL1, MRPL48, NR1H2, IL2RA, MC1R, UHMK1, PITX2, TLR1, HLA-G, PLCB4, ELOVL6, TCF7L2, ATP5F1B, ATP6V0A1, PIH1D1, CST6, CAV3, KIF5B, CARD11, CENPK, WNT3A, TEK, FOXA1, SACM1L, HOXA10, ATP2B4, CHAT, EDA, P2RY12, IL12B, PTGIS, CX3CL1, ANXA1, PIGP, RAC1, GABRA5, DLG1, TMX1, CCL5, RAB3GAP2, BAG6, SLC10A6, ARHGAP4, RAB8A, CXCL9, RUNX1, PSMC4, RFC1, CNTNAP2, C3, FZD3, GLI2, KYNU, ACOD1, AURKB, FTCD, USP33, E2F7, KRTAP12-1, GRK6, ULBP1, TBX1, BMP2, ABL1, MALSU1, ACSM4, FER, MAPK8, TAB1, ESR2, EPM2A, RBMY1F, RNPEP, CCNA2, NKX2-3, TRIM28, IL23A, AMBRA1, CXCL10, RNF38, DAB2IP, OBSL1, RPLP0, BAK1, TAS1R2, AGT, MLC1, FBXL5, SPINK4, GFRA4, HRC, CARD9, H4C12, CD9, RTF1, MICAL1, ATM, GAL3ST3, EIF2B2, REEP4, FGF2, ANGPT1, SDHB, SULT1E1, ADRA2A, GTF2B, SDF2L1, TGFB2, PNRC2, NMRK1, AP2A1, ARID4B, PLCB3, RPL23, KDM2B, MTNR1B, CADM3, DMP1, IFNB1, GADD45G, ERCC6, ALKBH8, UBE2E3, PTK2, NSF, CORO1A, TNR, FGF8, RAB27B, COX6B1, RANBP9, UBE2N, RGS20, PIK3CB, PROCR, MRM3, HMGCS2, PDGFA, H1-3, CAV1, WFS1, RAB34, MILR1, S100A10, MYH2, PRKACG, MYH11, PPP2R2A, STX4, FBXL14, DIS3L2, LILRB1, TPM3, OR5M10, EPHB1, CLCN6, AHCY, HDAC2, LEO1, LRRC4B, DLG5, ANKRD27, KIF3B, PTCH1, GRIA1, CCK, FCGR2B, PLXNA2, GRB2, RETN, P2RX2, KCTD17, DDX52, SRF, RNF2, KCNJ12, OCA2, NLGN1, PLPP3, FLVCR2, UNC13B, IFIH1, GRID2IP, TNF, REST, SLC38A2, GPAM, RPL11, CCNT2, TRAF2, ATF4, SDCBP, NOG, HK1, CACNA1G, SRP68, TRIML2, TSPOAP1, RALGDS, SBDS, RHAG, GPR27, KALRN, MTDH, IFT54, CASP9, PTGS1, ECI2, PITX1, AAK1, SYCE1L, MAP1A, NTRK1, KL, DOC2A, CDC73, CACNB3, SPON1, CAPN6, FOXF1, RNF40, EIF2AK3, NDUFS6, PRKCD, MRPL38, CLASP2, POM121C, MSN, DNASE2B, MAP2K2, SIGLEC15, AKAP7, C5, EPHA7, OR8U1, KCNJ10, UBC, TRPV4, SLC2A2, LRP5, ENPP7, PTPA, HPRT1, EIF6, SIX2, SEMA7A, SPTBN1, LDHC, NEUROD1, MOCS1, SLA2, DEPDC1B, TRPC6, ANXA8L1, HMOX1, SBNO2, MYOCD, SMC5, TNNI1, PAFAH1B1, CUL1, RPL32, NCKAP1, KIFC3, BDNF, PPP1R3E, ANAPC15, NKX2-1, TLR8, GCNT1, SYTL3, FAM50A, SCP2, EPHA3, KPNA1, PKN2, TMEM100, CSNK2B, AXIN2, SLC12A2, P2RX7, DRC9, FGFR1, RAD51D, DLL1, SNAI2, TMBIM6, TNFSF15, RHOC, INS, ZNF385A, STAT6, SPTLC1, KIF27, SOX3, ARL2, ERBIN, UBA1, TMEM106B, IL21, PPP1R27, HSD17B13, RASAL3, ITCH, SYK, IGF2BP1, FEZF2, GLI3, DCLRE1C, TAX1BP3, AXIN1, SOCS7, SOX4, KRAS, CHRAC1, KCNE2, PEMT, MUC17, TMOD1, RGCC, SOX10, CCR6, PPP3CA, CTTN, NANOS2, ANXA9, H3C2, RHOD, CFL2, PEX6, PDHB, SHANK1, PAK3, JPH2, FGF10, TH, ZFP36, H3-3A, CHD8, TERT, GOLPH3L, SLC1A1, ADI1, RPL17, PTN, BRCA2, KIF11, NFKB1, DSG2, SOX11, TNFAIP6, TIMP1, SLF1, DOCK1, RAB41, GEN1, TRIM73, CACUL1, AHSG, MKS1, DISC1, BCL2L1, ASB4, RBM4B, CRIM1, GLA, BAIAP2L2, H3C11, BAZ1A, RPS27A, TXK, MYOG, GPAT4, CCT7, B9D1, CDC16, VAV1, CENPC, APOBEC2, STEAP3, GATA2, ABL2, SCG3, TFB2M, CXCR4, RAB3D, HSPA1B, CYP19A1, TCF3, SIX6, SLC16A2, SERP1, SEC61A1, CIB1, HTRA2, RET, RAB11A, RUVBL2, AMER1, GATA4, FASLG, PIK3CA, CALML6, TCF21, SLC13A3, ATXN3, TRAFD1, CEBPB, SUPT5H, WNT3, RAC2, TJP2, UQCC3, RAP1A, GGT5, KDELR2, IFT20, MAP2K1, TUBGCP6, TNP2, ALS2, CCNL2, SEZ6, STX1B, IGF1
Column: pone.0200003.s006.txt--Unnamed_179

Genes (840): BDNF, CCNC, MBOAT7, PIGB, ALG8, RPL34, CENPE, UCP2, ID2, PRKG1, F2RL2, TARDBP, TRNP1, SOD1, DEFB135, NGFR, ACADM, SAT1, TBC1D2B, RAD51C, ARSL, KIF4A, DCTN6, PNRC2, CCND1, DAO, CUL3, SMAD1, RPL7L1, SRSF3, RIMS2, UBE2L6, AVIL, AIMP2, LRP1, NISCH, NLGN3, TFAP2B, GPI, EPOR, PSRC1, IGF1, CLDN7, AGPAT4, STK32C, ATP8A2, CRH, CHD7, HTR2A, NHERF4, TNFAIP2, STARD8, HTRA2, FOLR1, LGALS3, DRD4, SCARA5, TSNARE1, COL11A1, NOS1, ALDH2, AQP9, IFNA7, GDNF, TLR5, SFTPD, OSGIN2, RRAGD, SIX4, SLC30A10, CHRND, YARS2, CDK2, APOH, OGN, DPM2, PPIF, SLC25A12, KIFAP3, NECTIN3, GSN, HSD11B2, LSM2, CDK9, LDHA, PRKCZ, CPT1C, CHMP5, DNAJB2, SOX15, BBOX1, NR1H2, TOR1B, MMP2, SERPINB2, TGFB3, CXCL10, GUCY1B1, OSM, SLC25A51, MYD88, OR2AP1, SBF2, MTOR, CNOT10, NPM1, BAD, CISD2, SPTBN1, UBXN1, NKX3-1, LPAR1, TRIP6, FOXP1, TIRAP, SOX4, RPL24, PCNT, LIF, H4C4, ERMN, MAPK8IP3, ECRG4, NLRP2B, CELF4, THBS1, AIFM3, MDM2, AQP5, TGFB2, USH1G, HNF4A, WIPI1, MAST1, ZNF250, VSIR, PPP2CA, H4C6, CBX4, MICALL2, DAB2, BDKRB2, H1-5, STX1B, EIF3M, SLC2A5, DARS1, PLEKHM2, MIEN1, RPL21, OR11H7, APC, STX17, KCNQ1, SLC5A5, APCDD1, NRTN, CCL3, HTR1B, CLTA, CDH23, DIRAS1, PSMB8, SYT13, MAP6D1, GABBR2, B4GALT5, IL1A, SNX5, MAPKAPK2, PAX9, GIP, NFATC1, NKAP, PPARG, SPAST, OAS2, FAS, CREBRF, REPIN1, HAT1, MKNK2, AFMID, SLC7A9, HAND1, SYT1, RAD23B, RAPGEF2, GABRE, DRD2, WAC, RAMP2, SPN, ITGA2, CAPRIN1, RNF19B, HSD17B4, MRPL20, TFDP1, RANGAP1, TRPV4, TNF, TPTE2, INSL6, SYNGAP1, SLC12A5, BIRC3, ABCF1, KCNJ11, TP73, FNIP2, CDK1, PSMD14, MITF, FBXO40, EDN3, PRKACB, CCNA1, GTF3C4, SEH1L, PVR, CLSTN2, GTPBP1, TXK, DMRTA1, CDK5, PBX1, CAV1, CLN3, EPO, SPTA1, RAB3IP, C3AR1, ATP2B3, FHOD3, HPX, DLX2, FLRT1, VRK2, ABHD12, MZT1, SLC16A14, NEFL, RCHY1, ARIH1, SMAD7, KMT2A, NFATC4, CDH17, DNAJA3, MALT1, SEMA5B, TXNIP, NAA30, MYL6, FBXO9, ATP6V0A4, VAMP2, MRC2, TPCN1, NDRG4, SYNJ2, H3C15, DNAH1, ZDHHC6, GBGT1, CCN2, TNFRSF9, TAL1, BCO2, TMSB10, IFT46, TERF1, CBS, LONP1, CCR7, SPINK2, PLXNB1, NEURL1, NOG, VMP1, SEC24A, MTHFD2, ASB2, PDCD2, KLC1, CX3CL1, GAR1, ADAM2, LUZP1, SCUBE1, OR4C16, JUN, TMEM67, ADAMTS3, RBM14, SLC51A, CPT1A, WNT9A, SCP2, RAD50, LTBR, STK11, NR4A2, OR4F6, ADCY4, HOMER1, GLRX3, CHEK1, PARK7, MTA1, NOD1, TLR2, PPARD, TCIRG1, PSMC2, GUCA2B, SH2D3C, CRHBP, CD36, NKX6-1, FCN1, ATP5F1D, TMEM231, RPP14, ARHGEF19, SLC6A3, NLGN1, MYL11, ASAP2, IL18, SHH, TP53, PNLIPRP1, JAK2, SRMS, PPP2R5A, RTN4, UIMC1, CFTR, OR4A47, MAP2K2, CPT1B, OGDH, CKAP5, MRPL19, CUL5, IHH, HTT, ICAM1, CHAT, GPER1, TMC2, GRHPR, TSPAN32, VEGFA, TRPC5, KDR, HS6ST3, TOMM7, SETD6, SLC4A4, CEACAM1, CTSH, IL3, PYY, TNFSF11, PAK5, RPS10, CHRM4, FGD5, PLK1, FGG, ITGAV, RHBDF1, DNAJC11, VOPP1, NABP2, FZD7, TRPC4, CAPN14, CIMAP1A, DUSP5, RPL31, SCAF11, PARD3, ETV2, PEX3, TMEM216, MCHR2, VAMP3, JPH1, COX8C, GRHL1, SPDEF, MUC4, HNRNPA1, COG4, ITGB4, FADD, IL2RB, CAMKK1, IKBKB, ARC, PROS1, DNAH2, OPTN, MYO1C, KRTAP3-3, RPAIN, SIRT6, SYT15, GATA5, EDAR, ADCY1, LARGE1, ATP5PB, WNT5A, UBE2V2, PODXL, RPL41, SV2A, SLC16A1, PDZD11, UCHL1, ALPL, GM2A, AP1M1, PRKD1, FGFR2, ARHGEF2, ING5, PSEN1, ORAI1, MCOLN1, DDX39B, SUPT5H, NFATC2, RAB27A, RPS6, TESMIN, GDI1, PTBP2, KLHDC3, MTHFD1, MIB1, TAF6L, SYTL2, SOSTDC1, INPP5K, P2RX2, ST3GAL2, RNF207, ATP6V1D, IQSEC1, RNF168, PPP3CA, XBP1, PDIA2, MAPK1, OR2B11, IFT80, ID1, CTNNB1, LHFPL5, TRIM63, CAMSAP3, IFNB1, OR51B6, SAXO6, AGPAT2, MDK, MAP3K1, CEP57L1, EBP, GATA3, TUT4, DERL2, MAP3K15, CRYZL1, MSR1, SYNJ1, PRND, CHEK2, INPPL1, RBL1, GAS6, IFNG, IRS4, UBE2C, BMP2, EEF1A2, SIAH2, DEAF1, OR1B1, FBXW7, ECH1, KIN, LIMD1, BSX, SMAD3, PPP1R15A, STRN3, BRINP2, DDHD2, MRPL45, KITLG, YWHAZ, SHPK, C8A, SIRT1, NUP153, OR6M1, CHMP1B, NCF1, FTO, H4C11, SLC5A7, PPP1R35, SYT4, CD24, OR6N2, CDK8, KLKB1, SPCS2, ANAPC1, TULP2, VASH2, ANLN, ACE, PDCD10, RFC3, KIT, GAK, CXCL13, PAFAH1B3, LLGL2, RBFOX1, DHCR24, LHX4, PRKD2, TAS1R2, ACACB, PIK3R2, SCX, PTPRQ, SMPD2, AGRN, ADCY10, PTCH1, UPB1, ITGB1, GTF2H2, RARA, HAUS8, PITX1, FRG1, ERN2, FGF8, IP6K2, ADARB1, XPR1, ETS1, MMAA, CYB561A3, KCNE2, DYNC2H1, SYVN1, PTK7, SEC23IP, ZNF384, KIRREL3, P2RY4, AMDHD2, NDUFA6, CALM3, MMP28, HYDIN, BCL2L11, IDH1, NR4A1, FASLG, CAMKMT, MDM4, LRRFIP1, RPS19, KPNB1, ADCY7, INTU, CEP85, RFX4, FOXA1, PGLYRP3, SCO2, EEF2, UBE2E1, ABCC6, MUC1, ITGA5, FSTL4, PRKACG, ITCH, CNGB3, PADI1, CSNK2A1, BST2, VAMP5, CNOT1, GPRASP3, ZMYND8, ALOX12, KDM1A, KRTAP4-8, TH, CPSF2, NPBWR1, PLAU, FGF23, SMARCAD1, TPH1, FKBP4, TF, PIAS2, CSTB, BCAN, NUP155, FGFR1, ARF3, VAV1, PRSS36, FAM13B, JPH3, RAB11B, HTR3D, AIRE, FASTKD4, PSMC4, CYB5R2, MCFD2, TRAF6, FBF1, DGKG, EP300, LRTM2, FSTL3, STIL, PRM1, ARHGEF7, MTIF2, ATP6AP1, PCGF2, HNRNPK, STEAP3, SHOX2, SNTB1, FOXF1, C1GALT1C1, WNT9B, ALDH3B1, WNK2, TYROBP, ART4, PSMC6, TCF4, POU4F2, CORO1B, PCSK4, CAPRIN2, APOBEC3A, LEFTY1, DNMT1, CA9, E2F1, SLC18B1, NR1D1, SLC6A15, CTPS1, STMN1, LYN, CCKAR, NPAS4, DGKZ, NUDT15, GNPAT, RPS28, SLC11A1, CDKN1C, EDNRA, PSMA4, HSP90AA1, NEK3, SLC34A1, CDC42, PLCB1, PYDC2, ZP3, PBK, SPTBN5, IL11RA, AZU1, LEP, BGN, BLOC1S6, RNF138, HRG, FAM110A, CCAR1, FKBP1B, TIMM21, HHEX, MYADM, FYN, GMIP, FLT3, PLSCR4, LMTK2, FBXO6, BAK1, FGF1, KCNAB1, SEMA4D, APOF, RAPGEFL1, MYOCD, PRSS2, RAB17, TNFAIP1, FUOM, EXOSC7, NDUFV2, EXOSC6, LAMA4, HSF1, EZR, HEY1, ATP6V1E1, SLC9A3, HES1, SKI, MECP2, SNAI2, PLPP5, GLYAT, DKK1, LIPE, DDX3X, LTK, PI4KA, SPPL2A, SNX1, MAPK9, PROK2, FOXC2, OASL, SLC6A4, TSPY2, ALG5, KCNK10, ANXA9, ASF1B, DECR2, WASHC2C, HSD17B10, APOB, TBC1D26, PPM1F, SHANK3, HK2, MSX1, TRIM27, FOXP3, DCP2, CDC37, PDIA3, RGCC, PRKACA, RALGDS, USP33, IL2, MRPL27, KDM3A, F10, EMX2, HTR5A, RAF1, ARHGDIA, NOB1, F2RL3, GRIN2B, PLA2G4F, ADAM15, TMPRSS11F, HMGCS1, ASIC1, UBC, H2BC12L, MRE11, FAU, DNAAF19, UBE2I, ARRB1, SPEN, MRPL2, RBFOX2, HAX1, DHRS2, SNW1, GGH, P2RY2, FRS3, CCL5, FCGR3A, ERCC6, GBA1, BPIFB3, INPP5F, PSMB9, NPRL3, CYP1B1, GAS2L2, HUS1B, PROK1, MYO1G, USP8, PHKA2, PGR, AKAP8L, GATAD2B, FAM162A, TACR3, HOXD12, DCBLD2, DDIT3, HSPD1, SCN8A, MDFI, DEFA5, SIX1, JAK3, CD226
Column: pone.0200003.s006.txt--Unnamed_180

Genes (830): SLX1B, PRKCZ, FGF9, CCL25, ATP6V1D, KLK1, PIK3R4, SEMA4D, COBL, LPAR1, PICALM, GJD2, LIMK1, NKD2, HS3ST3A1, TACC3, MEIS3, NOBOX, HCN3, SBNO2, KIRREL1, HMGCS2, XRN1, ST6GALNAC6, SLC46A1, NR2F2, RPS3, ADAD1, CR2, NCAM1, SMC3, CRY1, HDAC4, RIMS1, PSMB5, KIDINS220, ALDH1A1, HERPUD1, MICA, TMED3, RHEB, SLC12A5, SSC5D, SI, PLOD1, NUSAP1, EGR1, MFN2, RAD9A, OSBPL9, PROC, PIK3R1, COL27A1, MYBBP1A, USP44, BMPR1A, DEFB1, MSH2, POLR2G, ZFYVE9, MIF, KLHL22, NME8, FLT3LG, ALAD, MYH3, SNX17, STIM1, ABRAXAS1, IL13, MAMSTR, CDC42EP5, MYO1B, RCC1, CER1, MLH3, LAX1, HNRNPK, A4GALT, MRE11, TPCN1, GYS1, B3GNT2, JAML, SHC3, TNF, STX16, HGS, PDGFB, BDKRB2, KCNH1, CAD, TRMU, NECTIN1, SGK1, ERBB2, HTR6, MTERF4, DVL1, CTLA4, CHAT, ARHGAP45, IL2RA, ACVR1C, MYORG, PRKD2, TRIM28, ID4, CALM3, INPP5J, GHR, XPNPEP2, THBD, H4C3, EPHA7, RBM26, EPHA2, TMPRSS11B, BIRC3, ACTN2, WNT5A, OCSTAMP, SLFN11, TBC1D3C, KYNU, ERO1A, GAL3ST1, LRRK2, TSPY1, VPS4B, PITX2, IMPA2, TRMT44, PSAT1, SYNC, TGFB3, C5AR2, MYDGF, RASA4, RXRB, TLR9, CTSB, MRTFA, CDKN2A, SLC8A2, SH3BP5, MEFV, EXOC2, SYT4, PHB1, DDX46, TGFA, STXBP4, MARCKS, ZNHIT1, ACOT8, TRIB1, ELMOD1, STXBP1, ZNF35, GRIN2A, L3MBTL1, GMFB, ARFRP1, CD86, FOXO3, PSMD2, STC1, LYL1, CLTB, NKX2-2, RBPJ, GCLM, ACSM3, NME5, FXYD7, OR4C3, FYN, TRIM21, MAP2K6, VPS52, POLR2K, MAPK9, LRPPRC, OPA1, UGT1A6, B9D2, HS3ST1, FZR1, MYH9, URI1, INPPL1, CCKBR, TOP3A, SLC9A1, RBMX2, SULT1E1, ARSI, OR4A5, PABPC4, OR11A1, POLD4, PEX11A, TULP3, KIF5B, PIAS1, LEF1, PRPF40A, DAB2IP, SLC25A44, TPO, FGF13, ABCC6, AK5, MRPL28, LIFR, ADGRE1, CACNG8, LARS1, ACTC1, GIPR, DDR2, RNF44, CDK13, LPAR3, NTSR1, SOX9, ACVR1, GTF2H5, SERPINA5, ADCYAP1, C1orf210, CEP43, CAPN3, ADGRF5, ATXN2, KRAS, GRK5, P4HTM, PANX1, MYO1C, CAMK1, SLC16A5, SYN3, OSBPL7, MEF2C, BLM, SLC18A1, RAC1, RXRA, ATP6V1B2, MACROH2A2, VIL1, ADAMTS8, RBP4, RAP2A, LAMP1, AHSG, SLAMF6, KAZN, VNN2, PSMD3, FOXP1, NLGN2, PARP3, TAF4, GPR55, CELF1, AGT, ARSF, RHOU, KLRC4-KLRK1, LAMB2, LIG4, PIGS, PHGDH, CASR, PLEKHB1, NTRK2, VRK2, HSPA14, DUSP8, SLC4A4, LSM7, CD9, ABCC2, SH2B1, TOR1A, PKHD1L1, SART3, PLAUR, CENPV, SLC30A1, BECN1, PGR, CHEK1, GATA3, AAAS, KRT73, ADM2, PRPF18, UGDH, NOS1, HOXA13, SERPINF1, CEP41, FOXRED1, SPTLC2, HDAC7, HAS2, SOCS5, ASIC1, TPR, CNOT11, GDI1, SELE, TUBB1, IFI16, EPN2, INSIG2, PLEC, FOLR3, PPCS, PSMB4, ARPC5, MTHFD1, IGF1, RIPK2, IRX5, AGMO, VAPA, UHRF1, ENPP2, DRP2, GTPBP10, EEF1E1, CENPP, NR2C2, ATG13, TAPBP, CDC42EP1, ATG4B, ECRG4, IFT172, CSF1, FLG2, TARBP2, BBOX1, GJA10, EXTL3, FGR, RPS5, CACNA1H, AKAP7, PTPN5, ADAM19, TNFRSF8, ANK2, RNF180, NIPAL1, SEMA6D, OPRL1, FOXN1, PADI2, CCL2, CCL13, ZNF479, PRDM16, USP38, PRKAA2, CD28, HTR2B, COL5A1, WASL, NTN1, PSMC5, GNG2, BMP7, SEMA4C, OXTR, MRPL23, PSMB9, MAPK8, DDX39B, CCR4, RS1, ECE1, RND2, WDR35, JMY, SLC1A1, DNAAF4, FGA, ANAPC5, FARP2, GBX2, NEFH, ATM, PPP3CA, SPRR2G, KIF26B, HBA1, BCL2, CLEC4C, CHD7, WNK2, CDH4, C5, OR4C11, ST3GAL3, COA8, TOMM7, TAMM41, ATP1A2, HRAS, MCHR2, PSMA5, LRP10, EIF3CL, IRAK1, KCNE2, NOX5, ARHGEF2, TNRC6A, CTNNA2, ATP13A4, TAF7L, PRKCD, ASPA, CLIP2, TRAF2, C8orf44-SGK3, RAB5A, VLDLR, GDF7, ARF4, ELOVL7, PPP2R5B, PSMF1, NF2, TOR2A, RAPGEF2, SELENON, HSPB1, HHEX, ALG9, ARL13B, EFNA1, TRPC3, KCNF1, USO1, ADGRG1, SNCG, MRM3, VEGFA, NOX4, TJP1, RNF111, WDR5, PPP2CA, UGT3A1, F2, PLEKHF1, CHN1, VSTM2L, SFRP1, CCDC40, MAPK1, E2F8, PSPH, PDE6G, CEBPD, TRPT1, NFATC4, PSMD9, STK36, PPP2R2A, RABEPK, LGR4, MED25, TRIM64, BMP4, SRD5A1, RFX3, SOD1, CAV1, NOS3, SPINT4, TLR6, SLC8A3, TRAPPC2, GPRC5B, CXCL8, TWIST1, EML2, NEIL1, SIK2, MYO10, MACF1, OR56B1, CDC14C, NKX2-6, DMPK, PLCH1, ERBB3, PARK7, TP53, SLC3A1, GPLD1, TFCP2L1, KCNQ1, LCP2, GRIN1, MITF, TLR8, ZNF430, COL19A1, CD79B, DNAJC5, GAS6, ATP5IF1, STAT5A, SHROOM2, OR6C74, ZFAND2B, DIAPH3, SYK, FOXP3, NLE1, FOXC1, CUL5, ANO8, OSBPL6, SLC46A2, ARHGEF7, SCRIB, CTBP2, ACAA2, CCL1, ALS2CL, CSPG4, MAP3K14, SMARCA1, GLIPR1L1, ABCA4, ADORA1, WNT1, AP1S1, PPOX, ATP6V0C, DRD3, SIX1, TAF1, FETUB, TERF2, CCK, RECQL5, WDR75, NAP1L3, NEFM, FGF8, IRS2, MYO1D, ZC3H12A, NOL3, SKP1, BAG1, PTHLH, CNTD1, AKT2, INSIG1, RPS11, MAMLD1, IL12A, VAMP7, TRIM71, PSKH1, KAT6A, OGT, CPEB1, GNA12, CCN2, VTCN1, ADRB2, ADAP2, ZFP36L1, UBE2D4, ATF3, CCAR2, DGKI, APP, DERL3, ERP29, PLXNA4, ARG1, OR5L2, DDX27, FOXD1, ADGRB2, B4GALT3, MAP3K4, RPS6, HECTD4, PSMB10, LPL, TMEM127, WNT16, RPS28, TAP2, AACS, PDXP, CYP4F2, PEF1, MAPK8IP3, CLDN1, MGST3, BBS2, BMF, NCF2, CTTN, FMR1, MMP24, SLC1A4, KIF4A, PPIL1, ARRB2, RBM10, ARSB, KRTAP4-3, MAPK15, RPH3AL, DEFB136, STAT5B, SLC5A10, AKAP4, SERPINE2, PCBD1, PTPRN, DNM2, CENPL, ASPNAT, RGS20, CNGB1, COX10, UBE2I, UNC5CL, TMOD4, KMO, AMN, KCNH6, RTP2, UBA52, PRSS3, THRB, CNOT3, CXCL5, EPGN, MAPK8IP1, FGF7, OSR1, DRD4, KEAP1, BDKRB1, SYT17, RPL13, KIAA0586, H3C8, PKD1, CCNA2, TNNT2, CSF2, OR6X1, HLA-E, PEX5, RNF182, APC2, P2RY1, NECTIN2, NLRC5, GET4, NID1, SLK, CNGA2, HBB, TMEM18, LIMD1, SUMO1, CAPN7, MINK1, DUSP1, CA7, SLC30A2, FADS1, DUSP7, FSCN1, GGA1, SPO11, GFM1, SNX4, EFNA5, TBX1, NXF1, E2F1, PRKCB, EEF1AKMT2, BID, KEL, CHRNA1, PIK3CB, ECT2, GGTLC2, THEM5, APOA4, TOMM20, BBS10, ATG14, PTPN11, POSTN, KLF7, DPF2, TFR2, SPHK1, NUDT5, UBR5, IFNA6, GLI3, FCGR3A, HIF1A, SPSB2, IL12RB1, RARA, ADIPOQ, OXT, CALM2, TXNRD3, RALA, RAPGEF3, HES4, FLRT3, RTP3, NLGN3, ZBTB46, SCML2, DMD, CORO1C, COPS5, NSDHL, DPM1, MAPT, NME1, SLC25A42, ALDH3A2, JUN, EXD1, NRG1, CPT1C, GSPT1, OGDH, NUTF2, NDUFS3, TRIO, PDGFA, PIK3C3, ATG5, ZNF451, EZR, SPOCK1, PLP1, PDCD5, ANXA1, DPYS, STAMBP, SEMA4F, PYDC2, POMZP3, PRRT2, PRIMPOL, SNRPB2, USP22, CD3D, RPL35A, MCU, TNFRSF1B, KAT2B, CD40, CHAF1A, TLE6, P2RY6, GBA1, ARPC4, TOPORS, SNCA, RAB3GAP1, ATAT1, PSMD4, MEIS1, NDUFV3, ELMO1, KERA, SMPD2, CDH23, RAB23, HMGN3, PARD6A, MED31, RAC2, RSL24D1, GSTP1, HSPA1B, TBX2, CACNA1D, ACADS, ACVR2A, CRIP1, IL10, HMGN2, GDF11, RAB13, ANAPC16, TFIP11, STAB1, RAB12, P2RX5, SPRTN, BAK1, ADSS1, ARF3, LMLN, SERP1, DISC1
Column: pone.0200003.s006.txt--Unnamed_181

Paper: PMC6049916 (part 61 of 145)
